Paper: PMC6421273
Source: Rummagene, which extracts columns of genes from supplementary tables. Genes are given as human symbols even where the study used another organism, and not in the table's order.

Column: Table_2.xlsx-Genes_upregulated_In_IgE_GC-Supplementary_Table_2
Caption: up-regulated and 124 down-regulated from PBs (77 up-regulated and 32 down-regulated) (Figure 2B and **Supplementary Table 2**)  Click here for additional data file
Genes (350): ATIC, RFX7, DMXL1, SYPL1, NBEAL2, LSM6, RGS1, IL13RA1, PNPLA7, CSNK1G2, C1QBP, NASP, ZNF827, EPS15, FCRL1, PEA15, EVL, MND1, IRF8, DSCC1, APBB1IP, HSP90AA1, SEPTIN9, ZNF581, CYRIB, KPNB1, ANKLE2, GPR55, SNRPF, LY75, TEAD2, TMEM106C, RGS2, HMHB1, RASGRP3, NCF2, FAS, MTF2, BATF3, LMO2, SLC41A1, TUBB, SAC3D1, RPA3, IFNGR1, NR2C2AP, AP1S2, NIBAN3, LDHB, OFD1, BRD9, HDDC2, PKIA, LRCH3, RIMS3, LAT2, CNDP2, EFHD2, ZNF318, CCL22, SLC15A3, BMP2K, MMD, PFAS, PCNA, HLA-DPB1, TP63, MYH9, ELF4, TBCB, LY86, RPS4Y1, AMY1A, MAL, PARN, SF3A3, HLA-DOA, CD19, TCL1A, SSBP2, AP1B1, ZFP36L1, SELENOT, EPB41L2, LRPPRC, TNF, CYB5B, CIITA, STAT6, KYNU, PARP9, PTBP3, CALM3, MCM3, MSH6, HLA-DOB, MED28, WEE1, CD86, EPSTI1, CAMLG, SEPHS2, HACD2, PLIN3, TFDP1, ARID4B, YWHAH, TSPAN33, ALOX5AP, PFKP, MOB3C, CD24, RBM14, DNAJA2, GINS2, CFL1, GSDME, EEF2K, MYBL1, KCNK12, UBAC2, LYRM1, MYB, TPP1, RRP7A, NUDT7, FASN, CYB5R3, ADAP1, DBI, CCR7, PAQR4, NSMF, VWCE, SLC15A4, CD83, HNRNPA2B1, IL4R, PSIP1, PLEKHF2, ANKRD13A, NFKB1, TOM1, BCL11A, SPRED2, SNX11, BTG1, CCL17, NIPA1, DNAJC25-GNG10, STAP1, HVCN1, PASK, CD69, KHDRBS1, FDFT1, IRAG2, DCK, RRM2B, NIN, HSP90AB1, ARHGAP33, CD52, AFF3, ELL3, TLE4, CD58, MNS1, SPIB, RAB7A, RAB35, PTPN11, VPS37C, CCDC106, TRAF1, MYL12A, PMAIP1, RFC5, RFTN1, STX7, GTPBP4, FSCN1, DTX3L, SAE1, ARHGAP17, MCUB, RAB8B, DEK, HHEX, NKD2, TMOD1, LYL1, TCTN1, ERI1, POC1A, CRYZ, SIGLEC14, GRHPR, MAP3K8, CDCA7, AICDA, TNFSF4, WDR1, KDM2B, DOCK2, EGR2, PRDX1, OTULIN, NUBP1, SERBP1, MCOLN2, FCRL3, NCAPH, ANP32B, ACTR3, SWAP70, MUC5B, TMEM131L, UBAC1, SLC66A2, SMARCA2, ZCCHC7, EZR, NFKBIE, NPPA, WSB2, SLC20A1, BCL2A1, TACC1, HDAC1, PRAG1, ARPC5, TTYH3, LTA, SLBP, MARCKSL1, SNX8, GBP2, TRIM22, GGCT, RFX5, NFKBIA, HLA-DQA1, PCED1B, HLA-DMB, STK36, PARP14, SNX2, RABGAP1L, GMFB, DOCK10, TNFRSF10B, BCL6, LPXN, DNMT1, IKBKE, PIK3AP1, IMPDH2, PPP1R9B, EXOSC3, TOPBP1, RCC2, FYTTD1, CD22, MIX23, CCND3, TYMS, FCRLA, PIK3CD, ABHD17C, ANP32A, SERTAD2, NIP7, SSRP1, SRPK1, LTB, SF3A2, SYT11, NECAP2, DCBLD2, NAP1L1, CENPV, HDGFL3, ADCY3, MCM2, POLR3K, BZW2, PRDX6, NUB1, CCDC28B, CHD1, UIMC1, MS4A1, NUDC, CYB561A3, MOV10, CENPF, CDK2AP1, VCL, DTX1, BASP1, WDFY1, STAG3, TANK, SC5D, RIPOR2, PCM1, NME4, MTPN, RGS10, MAP4K2, EZH2, FABP5, DIMT1, SNAPC4, ACTR2, TESC, ECHDC2, TTC39C, WDFY4, TAF15, FNBP1, GNG8, GCNT2, CSTF2, WRNIP1, ST8SIA5, GOT2, PFKM, SIRPA, LTA4H, RRM1, CDC45, CLIC6, DAAM1, HSPH1, PBX3, DCTPP1, SAMSN1, P4HA2, ZC3H12D, ZNF672, PARP15, CD79B, GLOD4, TNFAIP3, LCP1, RNGTT, ARL2, MCM6

Column: Table_2.xlsx-Genes_downregulated_in_IgE_GC-Supplementary_Table_2
Caption: up-regulated and 124 down-regulated from PBs (77 up-regulated and 32 down-regulated) (Figure 2B and **Supplementary Table 2**)  Click here for additional data file
Genes (390): UFSP2, NT5DC2, H1-2, USO1, CYTH4, JCHAIN, YIPF6, RNF103, SLC38A2, TMED2, AQP3, C4BPB, HSPA13, PDIA4, SCAMP2, EDEM3, COL24A1, B4GALT3, KIZ, YIF1A, CDKN1B, UBC, SPCS1, TP53INP1, SLC1A5, ZRANB2, MIS12, SPCS3, UNC5CL, SSR2, ERN1, TRAM1, GORASP2, ISG15, H2AC21, PPIB, WARS1, ZNF215, SQSTM1, ATP8B2, PSAP, TNFRSF17, OAF, FNDC3A, MANF, SYVN1, GUSB, P2RX1, GANAB, IFNAR1, PIEZO1, ACADVL, FICD, COPB1, ABCB6, SEC61A1, CCR10, DHDDS, ZNF275, BTG2, PRDX5, SLC44A1, VMO1, ICAM2, CHST2, MGAT1, RPN2, SND1, TMEM184B, GMPPA, STK17B, MORF4L2, H2AC25, CALU, OAS1, SCARB2, DERL2, OAS2, DDOST, SARAF, COPG1, ERGIC3, HM13, WBP1, SRM, BCL2L11, H2BC12, GMPPB, SRGN, SCPEP1, HLA-F, HERPUD1, BUD23, EGR1, CHST12, MCEE, CCND2, MBNL2, CDK5RAP3, ST6GAL1, YIPF3, DNAJC1, ITGB7, ELL2, SLAMF7, CCNC, RNASE6, ENTPD7, KCNA3, SDC1, CCR1, FNDC3B, DUSP22, IFITM1, TNFRSF13B, MAN2A1, BET1, ANXA5, STT3B, UBXN4, SRP72, TRAM2, CNPY2, CALR, NHERF1, TMED5, TXNDC5, EDEM1, CHPF, COPB2, SSR4, LDLR, INSIG2, HLA-B, DNAJB9, SRP68, LIME1, RNF181, TCIRG1, CD63, UBE2J1, GBP5, SSR3, CANX, TXNDC12, SEC61B, SURF4, MLKL, INPP4A, CRELD2, SLC7A5, MGAT2, SELENOS, SSR1, NGLY1, TMED10, GNAS, FTL, ITM2A, RWDD2A, GOLGA3, RRBP1, SLC1A4, GRK5, GNPTG, IRF1, IFI27L1, TENT5C, CASP3, SLC30A7, B2M, RPN1, NPC2, ZFP36, NUCB1, TAPBPL, ARF4, CD27, JUN, MXD4, KDELR1, NOMO1, ISG20, HLA-E, SRPRB, SEC24C, NUCB2, GNS, RNASET2, CLPTM1, ERC1, ATOSA, KIF13B, LDLRAP1, IFNAR2, GHITM, CLPTM1L, AARS1, ACBD3, LAX1, GLCCI1, MAGED1, GOLGB1, CABLES1, CD99, TMED9, BPNT2, IRF2, KDM5D, CUTA, TXNDC11, PIM2, P4HB, PLPP5, SEC11C, HYOU1, ITM2C, CD38, BTN3A1, UFM1, IFI30, EAF2, SEC24A, DEF6, TMED3, GNL3, SF3B5, HFE, IQGAP2, DERL1, SLC39A7, DUSP5, MAN1A1, PIK3CG, PGRMC2, CHPF2, PRICKLE1, CKAP4, FKBP11, SRP54, SLC33A1, UCHL1, ATP6AP1, RABAC1, IFI35, SRP19, IGLL1, WIPI1, GLRX, RBM47, RAB40B, CISD2, UAP1, GLG1, TPST2, SPCS2, MGST2, PMM2, ITGA6, KLF2, DNAJC3, B4GALT1, MAGEH1, SEC61G, IRF4, IRGQ, ARRDC3, TMEM208, H2AC20, TMEM59, POU2F1, SEMA4D, CCR2, RALGPS2, H2AC19, RRAGD, SLC35B1, TTC38, OGT, ADAM23, EDEM2, PRCP, CHST15, LZTFL1, CLIC1, STT3A, MIF, PLA2G4B, KRTCAP2, DERL3, FAM89B, PRDM15, HIPK2, RAB6A, PRDX4, DENND6B, LARP1B, CITED2, RAB30, FXYD5, NT5C3A, KDELR2, SRPRA, SLC10A3, PRMT1, CDRT4, ST3GAL6, BSCL2, TXNDC15, VIM, GUK1, IFI27L2, GTF2A1, OSTC, SLC35A5, FBH1, CCL3L3, ARFGAP3, TMED7, SEC23B, H4C5, AKAP17A, CYTIP, IRF7, SIL1, RNF122, PHACTR1, SDF2L1, ALG5, ZBP1, PRDM1, IFI6, REXO2, WFS1, SERP1, TMCO1, BTN1A1, XBP1, RETREG3, SEC31A, SLFN11, QPRT, HAX1, SAMD9L, HCST, DAD1, KIF1B, ADAM19, PDK1, MLEC, CREB3L2, H2AC13, XRN1, SUB1, VPREB1, GPHRA, SEC22B, ACSS1, SEC24D, LY96, UQCRQ, CD79A, PREB, TMEM179B, TRIB1, GOLIM4, ANG, ATP6V0B, GFPT1, PHGDH, ARID3A, NOMO2, MCL1, MTDH, SLC17A9, ADA2, CRMP1, AGA, SEMA4A, PCMTD1, TXNIP, ISCU, SLC52A2, DESI1, HSP90B1, CD99L2, TMEM214, SGK1, TMT1A, DNAJB11

Column: Table_2.xlsx-Genes_upregulated_in_IgG1_GC-Supplementary_Table_2
Caption: up-regulated and 124 down-regulated from PBs (77 up-regulated and 32 down-regulated) (Figure 2B and **Supplementary Table 2**)  Click here for additional data file
Genes (552): NCAPH, SSBP2, SNX8, PASK, IFNGR1, RGS2, LTB, RPL13A, LPP, TPR, RRM2B, RPS2, HHEX, GINS2, CCND3, UBAC1, CHD4, PTTG1, H4C8, UBXN1, MTPN, MYC, RPL30, PPIH, CENPN, DEK, MVD, NUP93, PTBP3, MYH10, H2AC8, ABHD17C, NSA2, TEAD2, SPRED2, MOB1A, TFDP1, CD48, HMHB1, HNRNPA1L2, WDFY4, SF3A3, AP1B1, KDM2B, HNRNPC, SRF, ZBTB14, WDR1, POC1A, PPA1, RALB, FEN1, NUDT3, ZNF217, PTEN, RPS6KA2, MCM6, CALM3, CCL17, TOP2A, RPS3, MND1, HNRNPK, EGR1, RPL14, RPS9, RASGRP2, H2AC21, EIF4A3, RPL31, XRCC2, NASP, SP110, H2AC17, ARPC5, AMY1C, MYH9, RAN, TMOD1, CORO1A, LSM5, DPYSL2, CYB5B, UBE2E1, RUMY4, MAP4K2, GATAD2A, LYN, HLA-DQA1, PRC1, FKBP1A, NUSAP1, CD69, LYSMD2, OFD1, APBB1IP, HNRNPAB, RCC2, BCL6, EVL, TNFRSF13B, H3C11, EIF4A1, GBP2, RPL39, MAP3K8, CSK, NBEAL2, ARPC4, H4C13, TESC, CYTH1, FSCN1, STAP1, ELF4, PMPCB, H2AZ1, CDCA7, HSP90AA1, HLA-DRA, CDC123, HPRT1, MNS1, FNBP1, RACGAP1, LSM4, IFI44, OSGEP, SUN2, FASN, TPX2, HLA-DOA, SAAL1, STAMBPL1, GRHPR, CAMK4, RPL23A, ZNF483, OTULIN, CD24, TCL1A, P4HA2, EIF4B, BIVM, PFKP, PIK3AP1, DIMT1, SLC20A1, GSTM5, RFC4, C1QBP, HSPA8, CBLB, CEP135, RPL12, DTX1, ANKLE2, KIF22, LYL1, PFAS, RIMS3, EIF3D, CDC45, DNAJA2, ALOX5AP, TMSB4X, POLE, HSP90AB1, TACC3, TP53, EPHB1, PRR11, PSMA2, FANCI, HVCN1, RUMY1, TOP2B, IER5, RIPOR2, TMSB10, GGCT, SEPTIN7, SSRP1, BTF3, DCBLD2, CKS2, VMP1, ARL2, SNX29, ARL6IP1, PBX3, TP63, GCNT2, EXOSC3, CD52, MCM3, HAUS5, LSM6, MSH6, HNRNPH3, EZR, GNG8, HINT1, PRDX6, VWCE, FCMR, H2AC14, RPS12, TRMT5, LTA, MCUB, DAAM1, PRPF3, COX17, RPL13, MYBL1, RPS6, MMD, PAQR4, RPL21, GINS3, PCNA, TOX2, CYB561A3, VAV2, SPIB, LOXL3, GCA, BTG1, LHFPL2, NCF2, SAE1, CENPV, H2AC13, RPA3, CDK2AP1, LRRFIP1, ZNF581, RAB8B, SLC41A1, RPL35A, SCAF4, CD22, ADAP1, HNRNPA2B1, NFKBIE, DENND4B, ECHDC2, RPL19, KIF5C, MCM10, EZH2, RFC5, FCRL3, H4C9, RRM2, LAT2, POLA1, SAC3D1, IRAG2, GSDME, RPS13, IL13RA1, TRAF1, PRAG1, LTA4H, CENPF, DBI, H3C14, RRP7A, CKS1B, PARP14, NIP7, H1-5, CLIC6, CKAP2L, VRK1, FAM111A, NUDC, PTDSS1, HSPH1, CASP2, PEA15, CYRIB, SET, SESN3, NAP1L1, TAF1D, CFL1, ITPKB, CYFIP2, EPSTI1, RPS20, NECAP2, ELL3, CDCA5, KHDRBS1, COX8A, AFF3, CCNB1, SNX11, RRM1, H4C2, CRYZ, FDFT1, TNFRSF10B, NUDT7, RPL27A, MASTL, STIL, LY86, POLA2, BCL2A1, DNAJC9, RFX5, SLC15A4, DYNLT2B, SYPL1, CBX5, IFI44L, MS4A1, MCOLN2, ENO1, CCR7, SLBP, AP1S2, RPL26, DKC1, H2AJ, HDGFL3, GDI2, LAPTM5, TRAFD1, HDAC1, NFKB1, PPIAL4A, H2AC6, NUDT1, IDI1, CPSF3, ANP32A, FAS, CD83, MAP3K5, NUP88, CMAS, NEIL1, LY75, SLC25A5, ARHGAP17, SEPTIN9, H2AC25, MIX23, SWAP70, TIMELESS, TCTN1, H2AC19, EGR2, GMFB, H3C7, SEC61A2, ZNF680, CCNF, AURKA, MDH1, CDCA8, CD58, SARNP, H3C1, TUBA1C, DMXL1, TTC39C, TNF, NCAPG, CSE1L, TPP1, HRK, DSCC1, IRF8, STAT6, CENPI, BZW2, PNRC2, PLEKHA2, PLEKHF2, TSPAN33, RFTN1, TAGLN2, ANP32B, MED28, LDHB, CCDC34, POLR3K, CCNB2, DCAF7, SRRM1, CCNA2, ATIC, MRPL51, RCSD1, FBL, ETS1, DNMT1, RPL24, GGA2, MACROH2A1, RPS5, KYNU, RPL4, TNFSF4, NDUFB9, IKBKE, EXOSC7, RGS10, TNFAIP3, ARHGAP11B, TTPAL, SERBP1, H3C3, CDCA7L, DAZAP2, CCDC28B, EIF3H, HLA-DMB, MCM2, PTMA, IMPDH2, DCTPP1, BATF3, HMGN2, CHORDC1, BIRC3, SYT11, PFN1, PMAIP1, RAD21, MARCKSL1, HMGB2, H4C3, HMMR, PSIP1, G3BP1, PTPRC, CTCFL, FABP5, NUB1, CD86, CSTF2, RBM14, AMY1A, TUBA1A, CEP55, PIK3CD, GOT2, CDKN3, KIF11, SOCS1, PARK7, CIITA, CCP110, NEK2, ACTB, FCRLA, ZFP36L1, H4C15, ACTG1, ERI1, HAUS4, ITGAL, RCBTB1, DCK, UBAC2, ZNF318, TBCA, ADCY3, HLA-DPB1, ASPM, TACC1, RPL7, COX7C, MYL12A, TUBB, CDC20, CIT, YWHAH, COTL1, TAF15, LCP1, CD19, PKM, BCL11A, NIBAN3, RPL15, ZCCHC7, ACTR3, TTF2, KCNK12, RPS4Y1, B4GALT5, TUBA3D, POTEM, TRIM22, HMGB1, RABGAP1L, SNRPF, NUCKS1, FAM111B, LRPPRC, TUBA1B, FUBP1, TMEM131L, ASF1B, EPS15, SCD, CARHSP1, WRNIP1, H2BC9, MYB, TMEM106C, AICDA, TYMS, ZNF672, IL4R, DDT, LMO2, NPM3, RASGRP3, RPA1, H4C5, RNGTT, ELOVL5, PLEKHO1, H4C1, CD79B, DCP2, CCL22, AURKB, H2BC14, XPO1, RPL27, MELK, POTEF, DOCK10, HMGN1, WEE1, ZC3H12D, SRSF9, STAG3, IMMT, PLK4, LPAR2, SNRNP40

Column: Table_2.xlsx-Genes_downregulated_in_IgG1_GC-Supplementary_Table_2
Caption: up-regulated and 124 down-regulated from PBs (77 up-regulated and 32 down-regulated) (Figure 2B and **Supplementary Table 2**)  Click here for additional data file
Genes (439): RRBP1, ZFP36, SCAMP2, PELI1, SEC24A, TMEM214, CYBA, LAMC1, FASTK, ZBTB42, AFF1, JSRP1, CNPY2, NUCB2, PRDX4, GNS, NOMO1, KDELR1, GTF2A1, ATOSA, DAP, GMPPB, SCARB2, HERPUD1, ATP6V0A1, CDKN1B, PLA2G4B, CYTH4, PRICKLE1, IFI35, GNPTG, FNDC3A, IFITM1, ZFAND2A, ZNF275, IFNAR2, CXXC1, SAMHD1, ANTXR2, SEC61A1, RAB30, SSR3, SLC44A1, SLC30A7, PINK1, CCDC88A, GRK5, CHPF2, UBA1, ZRANB2, RGS13, CKAP4, CDKN2AIP, ZNF215, HEXD, BMI1, PGLYRP2, CCR2, BPNT2, DNAJC15, LAX1, PIK3CG, PIGB, REPIN1, TNFRSF17, ITM2A, SLC33A2, SEC61B, GLCCI1, ADM, RNF103, BSCL2, CD27, SLC38A2, SEMA4A, XAB2, IDS, NOMO2, CRIP1, KCNA3, PJA2, ZNF358, LDLR, ITGA6, LRPAP1, TCF25, DHRS9, KDM5D, OSTC, GORASP2, DERL1, ERGIC3, UBQLN4, ANKRD12, ZNF595, FBXW7, MCEE, SDC1, USO1, CASP10, EMC4, DAD1, UBE2J1, ATF4, QPRT, MRPS31, REXO2, SEL1L, OGT, CAPS, AARS1, NICN1, UFM1, PGRMC2, WIPI1, UFSP2, GADD45B, TRAM2, IGF2R, CAV1, UNC5CL, TNNI2, SEC11C, KLHL6, BHLHE41, ATP6AP1, FICD, CALU, SRP72, SERINC1, MGAT1, FAM174A, FNDC3B, GPHRA, HCST, BET1, SYVN1, SLC35B1, ACACB, KDELR2, EDEM2, KIF13B, SPCS1, DNAJB9, CRMP1, CPNE5, TMED3, NR1D2, STARD5, SAMD9L, SPCS3, PBX2, YIPF6, GBP5, TOR3A, TMEM91, IRF4, LY96, SPSB1, XRN1, TMEM115, ASNS, HFE, TAPBPL, ITGB7, RBM47, RPS6KB2, CDRT4, CERK, SPCS2, ANKDD1A, ZFP36L2, PLOD1, ATP13A1, IRGQ, SIL1, KIFAP3, CHST15, SELENOS, CHST2, TXNDC5, SLC4A11, B4GALT1, SLFN11, CSNK1E, WFS1, TMEM179B, PIM2, NDUFB4, CREB3L2, MXD4, LMTK2, SRP54, MORF4L2, COG3, HEXB, ARRDC3, SLC1A4, SNRNP70, ELL2, SLAMF7, FKBP11, SEC31A, SRPRA, TMBIM1, ZNF296, FTL, YIPF3, REEP5, USP3, DXO, RNASET2, GUSB, SLC17A9, SLC7A5, H2BC21, HIPK2, COL24A1, NENF, CD38, UBXN4, EVI2B, PIEZO1, SEL1L3, DENND6B, BTN3A1, SRPRB, CCND2, DNAJB11, SEMA4D, ERN1, SEC24D, MLKL, STK17B, CHST12, NUCB1, ADRB2, MAN2B1, CUTA, SSR4, SOS1, POLR2G, COPB2, TP53INP1, ICAM2, TMEM59, ISG20, NPC2, ADI1, GANAB, LMTK3, RAB40B, TM9SF2, VMO1, TMEM87A, FRK, CSRNP1, VKORC1, IFI6, SRM, HSPA13, CRACR2B, SLC35A5, COMMD3, ZBTB22, SLC33A1, AGA, B4GALT3, SLC1A5, ALG5, TXNDC11, TMEM147, LARP1B, CAMP, CABLES1, IFNG, CD63, GLRX, RPN2, PSAP, CD99L2, ACADVL, PRDM1, PHGDH, DUSP5, MAGED1, VPS36, TMED9, TTC3, GOLPH3, P4HB, CHPF, NGLY1, TRAM1, SRGN, SFXN4, PECAM1, TSC22D3, TXNIP, SRRM2, MANF, RAB6A, BCL2L1, ITM2C, PHACTR1, IQGAP2, BLVRB, JAKMIP1, SPOP, ATF6, SCPEP1, DPP7, TECR, IMP4, JUN, RNF122, ATP6V0C, YJU2B, MRPS24, GCC1, BCKDHA, DERL3, NEDD9, ACSS1, BSG, SARAF, IL11RA, CYP2B6, IRF7, GAS6, SRSF5, TMEM205, KRTCAP2, SQSTM1, CALR, B2M, GMPPA, RPN1, UAP1, PCMTD1, KIF1B, MBNL2, RNASE6, CSF2RB, VPREB3, TXNDC12, DNASE2, TMEM175, COPG1, NDRG1, ZBP1, ATMIN, GPER1, BCKDK, ARF4, H1-2, TMED5, JCHAIN, TRIB1, PDK1, TPST2, EDEM3, NT5C3A, PRDM15, PRELID1, LENG8, FURIN, TJP1, SDF2L1, AKAP17A, SCYL1, VAT1, DDOST, STT3B, CLPTM1L, GLG1, TENT5C, CFLAR, ATXN1, ACBD3, MAGEH1, CYB5R1, RNF113A, FAM131A, SLC39A7, DUSP22, PDIA4, ATF5, CD79A, FRZB, POU2F1, GPR183, CHSY1, PRCP, PRRT2, CD99, LMO4, SEC61G, ABCB6, TXNDC15, BTG2, ADA2, LIME1, PLPP5, INSIG2, HSBP1, DNAJC3, FBH1, XBP1, MCL1, HSP90B1, ST6GAL1, SELENOM, ARFGAP3, STT3A, GADD45A, ZNF587, ISG15, NT5DC2, ATP8B2, PRMT1, SSR1, TMEM208, IL6ST, HPCAL1, TMT1A, CYTIP, RABAC1, MYADM, IRF1, GOLGA3, CCPG1, HLA-E, CRELD2, IGLL1, P2RX1, MAN1A1, NDUFB11, KIZ

Column: Table_1.xlsx-Cluster_1-Unnamed_1
Caption: with either negative or positive regulation as cells differentiated into PCs (Figure 2A and **Supplementary Table 1**)  Click here for additional data file
Genes (118): SEC24A, IFI35, DNAJB9, MAGED1, HLA-B, TP53INP1, SUB1, HFE, NOMO2, MGAT1, UNC5CL, POU2F1, SEC61G, INSIG2, GPHRA, MTDH, COPG1, ISG15, SSR3, MAN1A1, TAPBPL, OAS2, VMO1, COL24A1, CREB3L2, MCL1, ARF4, REXO2, YIF1A, CITED2, SPSB1, PIK3CG, CABLES1, PPIB, OGT, IFNAR2, CDRT4, CASP3, SEC24D, ELL2, GFPT1, NUCB1, QPRT, CALR, TMEM208, ERN1, FBXW7, DUSP22, AQP3, SLC33A1, KDM5D, B4GALT1, PDK1, FXYD5, XRN1, HLA-F, DESI1, EDEM1, TRAM2, HCST, SLC1A4, TMEM214, CALU, RNASET2, RABAC1, TXNDC5, TNFRSF17, KDELR2, CHPF2, IRF7, WARS1, LDLR, ZRANB2, ARID3A, GOLGA3, ITGB7, CCND2, ACSS1, ANG, CD99L2, FNDC3B, LRPAP1, SEMA4D, ID1, B4GALT3, ATP8B2, EDEM3, DUSP5, PDIA4, CRMP1, RNF103, SAMD9L, NT5C3A, NGLY1, GTF2A1, TCIRG1, SEL1L3, ATOSA, IRF4, ISG20, DNAJB11, RAB30, IRGQ, CHST12, TTC3, IFI27L1, STT3A, CUTA, SEC22B, TXNDC11, SEMA4A, CLPTM1L, IQGAP2, RNASE6, CCR2, H1-2, FTL, ACBD3

Column: Table_1.xlsx-Cluster_2-Unnamed_1
Caption: with either negative or positive regulation as cells differentiated into PCs (Figure 2A and **Supplementary Table 1**)  Click here for additional data file
Genes (85): OSTC, TXNIP, SLAMF7, XAB2, GBP5, NUCB2, GLRX, RRBP1, ICAM2, MAN2B1, UBXN4, ABCB6, UFSP2, SEC61B, B2M, TMED5, SLC44A1, GUSB, SEC11C, BPNT2, TMED3, SELENOS, SPCS2, CHPF, NT5DC2, XBP1, PREB, HSP90B1, PLPP5, NOMO1, TRIB1, PSAP, MCEE, ZBP1, CHST15, JCHAIN, SRGN, GLG1, RBM47, DAD1, SRPRB, PRCP, BTN3A1, NPC2, SCARB2, SEC31A, MANF, P2RX1, ACADVL, SSR2, AARS1, CYTIP, ID1, KCNA3, ITM2C, TRAM1, CHST2, RNF122, TXNDC15, SRP54, SARAF, ARRDC3, PRDM1, IRF1, DNAJC3, TMEM179B, PIM2, SPCS1, TMED9, HSPA13, CD27, GLCCI1, SSR4, TENT5C, HERPUD1, TNNI2, SLC1A5, SRP19, DDOST, SPCS3, WFS1, SLC39A7, RPN1, UFM1, P4HB

Column: Table_1.xlsx-Cluster_3-Unnamed_1
Caption: with either negative or positive regulation as cells differentiated into PCs (Figure 2A and **Supplementary Table 1**)  Click here for additional data file
Genes (134): FKBP11, KRTCAP2, TMT1A, SLC52A2, AGA, CRELD2, GMPPA, PLA2G4B, PCMTD1, ADA2, FNDC3A, TMEM147, SRM, ID1, LDLRAP1, KIF13B, GMPPB, SCYL1, CSF2RB, RPN2, CLPTM1, GNPTG, ATP13A1, CNPY2, UAP1, SYVN1, SEC61A1, TMEM205, PRICKLE1, SRPRA, LY96, IDS, KLF2, PHGDH, BLVRB, TTC38, LMTK3, SRP72, MBNL2, AKAP17A, CD38, SLC7A5, SQSTM1, PIEZO1, STARD5, TPST2, CKAP4, EMC4, IFI6, RAB40B, SLC38A2, ADI1, PRDX4, KDELR1, ZNF215, DENND6B, WIPI1, MAGEH1, CYBA, TXNDC12, FAM174A, NDRG1, LAX1, TMEM59, KLHL6, ADM, SLC30A7, TM9SF2, NDUFB11, UBE2J1, GNAS, GORASP2, MORF4L2, KIZ, COPB2, LARP1B, CD79A, YIPF3, ATP6AP1, BET1, LMO4, BSCL2, SSR1, TCF25, LIME1, USO1, BCL2L1, CD99, BTG2, YIPF6, EDEM2, CD63, PHACTR1, PGRMC2, ACACB, PRDM15, ST6GAL1, BSG, CCPG1, SCAMP2, HSBP1, SLC35A5, CERK, ERGIC3, ITGA6, HLA-E, SDC1, CYTH4, SLC35B1, FBH1, SLC17A9, SDF2L1, DERL1, MLKL, IFI27L2, CDKN1B, GANAB, GAS6, ITM2A, RAB6A, ARFGAP3, TECR, IGLL1, GNS, DERL3, STT3B, ZFP36, SIL1, PLOD1, ZNF275, RPS6KB2, TMCO1, ALG5, FICD

Column: Table_1.xlsx-Cluster_4-Unnamed_1
Caption: with either negative or positive regulation as cells differentiated into PCs (Figure 2A and **Supplementary Table 1**)  Click here for additional data file
Genes (98): STAP1, CALM3, IL4R, HLA-DOA, BTG1, DMXL1, PBX3, LTA, SERBP1, RPA3, RFX5, HLA-DQA1, DOCK10, HSPH1, DTX1, EXOSC3, LYN, SSBP2, EXOSC7, ECHDC2, CCP110, EZR, HDGFL3, ID1, HNRNPA1L2, KIF5C, LAT2, RIPOR2, TPP1, ZNF680, CSTF2, RPL13A, RPL13, CYB5B, PPP1R9B, FSCN1, G3BP1, WEE1, ETS1, HMGN2, ELF4, LY75, LTA4H, RABGAP1L, CD52, MASTL, FASN, SRF, BIVM, PARP14, SAMSN1, TRAF1, GBP2, TCL1A, VAV2, CENPV, NCF2, MIX23, GMFB, PIK3AP1, IMPDH2, RPA1, SEC61A2, RIMS3, DIMT1, BCL11A, MED28, TACC1, MCM10, TANK, CD19, IFNGR1, HRK, BIRC3, ANP32A, SCD, FDFT1, TNFRSF10B, HNRNPH3, ARID4B, LTB, AP1S2, SLC15A3, RPL26, PLEKHA2, APBB1IP, EVL, SLBP, CD58, TRAFD1, DNAJA2, POTEF, HLA-DMB, RPL31, MMD, SRRM1, LDHB, RFC5

Column: Table_1.xlsx-Cluster_5-Unnamed_1
Caption: with either negative or positive regulation as cells differentiated into PCs (Figure 2A and **Supplementary Table 1**)  Click here for additional data file
Genes (92): BTF3, FABP5, AICDA, MAP4K2, HMHB1, TNFAIP3, WRNIP1, TMOD1, LRPPRC, ZNF318, ACTG1, KYNU, PFKP, FCRL3, HVCN1, EZR, RFC4, STX7, GINS2, SLC41A1, CIT, ADCY3, NIP7, SYT11, GNG8, HSPA8, TOP2A, UBAC2, CCDC106, MSH6, IRF8, PEA15, LYL1, NAP1L1, MAP3K8, ID1, HDAC1, CCNF, CCL22, VWCE, UBE2E1, PTDSS1, KHDRBS1, TFDP1, TSPAN33, CENPF, ZC3H12D, CYB561A3, RCC2, TIMELESS, NR2C2AP, PCNA, NUP93, TCTN1, SLC15A4, ENO1, ZCCHC7, NUB1, MCM2, FAS, CMAS, MCM6, FAM111A, ACTR2, ACTR3, RGS10, SAE1, GRHPR, RRM2B, RPS4Y1, SWAP70, TESC, PARP15, SCAF4, TACC3, STAG3, GGCT, OTULIN, MYB, PSIP1, RNGTT, GSDME, NFKB1, MS4A1, MCUB, POLR3K, CCL17, EPS15, HLA-DPB1, PSMA2, CD22, TYMS

Column: Table_1.xlsx-Cluster_6-Unnamed_1
Caption: with either negative or positive regulation as cells differentiated into PCs (Figure 2A and **Supplementary Table 1**)  Click here for additional data file
Genes (156): GTPBP4, RRP7A, NECAP2, NUDC, SNX8, MCM3, TUBA3D, POC1A, P4HA2, MYBL1, HHEX, ZFP36L1, ATIC, PCM1, ERI1, ID1, ALOX5AP, ZNF581, PKIA, NASP, CD86, PASK, OFD1, DCK, GOT2, NIN, PTBP3, TNFSF4, RRM1, SLC20A1, NFKBIE, SNRPF, AFF3, YWHAH, DNAJC9, MTF2, SF3A3, KDM2B, AURKA, TEAD2, MTPN, RASGRP3, SPIB, MOB3C, TNF, DTX3L, STAP1, EPB41L2, VCL, MARCKSL1, SSRP1, PLEKHF2, DAAM1, MCOLN2, DSCC1, TUBB, PMAIP1, ANP32B, IRAG2, TRIM22, TMEM106C, PRDX6, LMO2, RFTN1, NPPA, PFN1, BZW2, ANKLE2, SYPL1, DCTPP1, PAQR4, CDC45, MNS1, SAAL1, CCR7, NUDT7, ARPC5, DNMT1, CDCA7, AMY1A, WDFY4, CLIC6, NIBAN3, BATF3, CD83, CD69, ZNF672, MYL12A, IKBKE, TP63, CD24, PARN, LY86, SPRED2, BCL6, CEP135, ELL3, PFKM, CRYZ, PRDX1, PTMA, SNX11, MYH9, UBAC1, HSP90AB1, CCDC28B, POLA2, CCND3, LCP1, DEK, NUBP1, RAB8B, ARHGAP17, FBL, HSP90AA1, CDK2AP1, PIK3CD, CYRIB, PRAG1, ARL2, MND1, ABHD17C, FNBP1, PNPLA7, RPL15, BCL2A1, XPO1, FCRLA, TTC39C, CCNA2, SNX2, PFAS, RBM14, TMEM131L, STAT6, RAN, WDR1, LSM6, NBEAL2, KCNK12, SERTAD2, GCNT2, CD79B, CFL1, EZH2, NUSAP1, CCNB1, HLA-DOB, NUP88, IL13RA1, AP1B1, SLC25A5, POLA1, SMARCA2, CIITA, SAC3D1

Column: Table_3.xlsx-IgE_GC_vs_IgG1_GC-Supplementary_Table_3
Caption: 7 up-regulated and 25 down-regulated genes in IgE+ GC B cells (Figure 3B and **Supplementary Table 3**)  Click here for additional data file
Genes (23): GSTM5, PRDM1, TMEM119, TENT5C, ZC3H12D, GNG8, DCBLD2, PIM2, EHD1, LRRC32, TMSB10, MAN1A1, CCDC106, ZBTB48, GSDME, EGR2, AP1S2, CD27, AEBP1, VIM, KLF2, BMP7, CD69

Column: Table_3.xlsx-IgE_PB_vs_IgG1_PB-Supplementary_Table_3
Caption: 7 up-regulated and 25 down-regulated genes in IgE+ GC B cells (Figure 3B and **Supplementary Table 3**)  Click here for additional data file
Genes (36): DUSP6, CCDC88A, TMCO1, CALR, VPREB3, CEP55, EGR2, TNF, CD48, CCL3L3, CCR1, EGR1, RUMY4, MAP3K5, TOP2A, KCNA3, ITGA6, RRAGD, TNFRSF17, CCR2, CORO1A, ATF5, ZP3, TMEM119, MAL, CHST15, ZFP36L1, CFLAR, CAMP, TACC3, WARS1, HPCAL1, PTPN6, CRELD2, CDC20, C4BPB

Column: Table_3.xlsx-IgE_PC_vs_IgG1_PC-Supplementary_Table_3
Caption: 7 up-regulated and 25 down-regulated genes in IgE+ GC B cells (Figure 3B and **Supplementary Table 3**)  Click here for additional data file
Genes (263): PBX2, ARHGAP21, HEXD, LITAF, AURKB, TYMS, H4C13, ITGA6, ENTPD7, SELENOM, CALR, FBH1, H4C3, ZBTB42, LRRFIP1, BLVRB, H2AC14, NDUFB9, CD27, PRR11, CAMP, BSCL2, RAB35, G3BP1, DCBLD2, TMEM59, H2BC9, TXNIP, PCMTD1, PPIB, KIFC2, NARF, NDUFS2, CBX5, RPS6KA2, DNAJC15, CD81, TMSB10, E4F1, RPL19, BMI1, CDC25B, TPX2, CCR2, H4C2, RPS2, MYOM1, NCAPH, ARHGAP11B, PTPN1, TUBB2A, CDCA5, SETDB2, RALA, ATF5, VPREB3, SEC24D, SLC2A5, TESC, MFGE8, RRAGD, RRM2, PLK4, PEA15, PARP9, SND1, TSC22D3, HNRNPA2B1, CCDC88A, RPS9, TOP2A, CDC20, CYB5R1, BCL2L1, TMEM41A, CDC45, RPS3, YIPF3, HMGN2, ZNF358, H4C8, H1-5, IMP4, WDR55, ADAM23, H3C1, RRM1, CPNE5, CHST15, RPS4Y1, FRZB, FURIN, PRRT2, RFTN1, TRAPPC4, PECAM1, DHRS9, CD52, ACTG1, ASPM, NUCLEOLIN, SLC35A5, ADA2, PPM1M, CANX, LY96, CRACR2B, ANKRD13A, NSMF, HNRNPA1L2, JSRP1, RASGRP1, EPN1, NICN1, MAGEH1, LDHB, LENG8, CLIC4, TJP1, STT3A, H4C9, MRPS31, FCER2, H2AZ1, DENND6B, DBI, CDC37, FKBP1A, RPL24, H2AC21, BNIP2, H2AC13, MGST2, RPL31, PCED1B, H3C14, TMT1A, SRSF6, BASP1, NCAPG, VPS37C, RPS20, BHLHE41, TMEM115, KIZ, PSMA5, RPL27, HGS, ATP5PO, LRCH3, TMEM205, KLHL6, SIAH2, DPP7, TNS3, H2AC17, H2AC19, RPS13, NUCB2, PARVG, PDIA4, TPST2, RGS13, H2AJ, NOC3L, GPER1, H4C5, SRSF9, DUSP6, PTPN6, CTNNA1, CD48, EXOSC3, PPIAL4A, PFKFB3, MCM2, RGS2, MST1, H2AC8, MAP7D1, HNRNPC, RPL30, CYB5B, TACC3, SLC38A2, PRDX4, MRPL51, PLA2G4B, TNNI2, PAG1, CD58, IFNGR1, H2AC6, LMTK3, GADD45A, NENF, RPL12, FCRLB, ANKRD12, RPL21, COX8A, HMGB2, CD79A, MARCKS, REEP5, SPINT2, ARL6IP1, H3C11, H4C15, EGR1, H2BC14, IGLL1, ZNF296, CNDP2, FEN1, CREG1, CSRNP1, POTEM, ZNF787, CCL3L3, DTX3L, PDXK, FAM131A, FCGRT, PRCP, MAP3K5, ZNF525, COPB1, H3C3, CKS1B, H3C7, H2AC25, TUBA3D, EIF4A1, CD99, TNFRSF17, RPS5, CORO1A, RUMY4, CENPF, COBLL1, HSBP1, MYB, H4C1, CCND2, CRIP1, TMEM91, PRC1, ADI1, RPL27A, TNFRSF13B, LCP1, ZNF483, HPCAL1, CLIC1, WARS1, ZFP36L2, RAB8A, FUBP1, BCDIN3D, ETV6, CEP55, MAL
